Gene lists read by software from the paper's tables and supplementary files (Rummagene). Names were converted to human gene symbols, whatever the organism studied; row order is not kept.

Genes (7): TP53 CDKN2A IGFBP4 IGFBP7 RB1 IGFBP5 CD68
Column: 41420_2026_3253_MOESM4_ESM.docx-1-ANTIGEN

Paper: PMC13646293
